Paper: PMC12041562
Gene lists read by software from the paper's tables and supplementary files (Rummagene). Names were converted to human gene symbols, whatever the organism studied; row order is not kept.

Column: 41598_2025_99539_MOESM1_ESM.xlsx-Table_S7-Unnamed_4
Genes (141): ABCA13, ADAMTS12, ADAMTS19, ADSS2, ALDH3A2, ANKRD11, AP1S3, AP4B1, ARHGEF10, ARHGEF4, ATM, BCL11A, BTBD1, C1QTNF8, CACNA1G, CADPS2, CCPG1, CEACAM5, CENPT, COL4A3, COL4A4, CPEB1, CRBN, CUL7, D2HGDH, DIAPH1, DNAI2, DNM3, DSE, DUSP2, E2F4, EIF2B4, ESCO1, EXOC3L1, FAM161B, FANCA, FGFR1, G3BP1, GLIS1, GMPPA, GPR107, H6PD, HDAC4, HERC1, HLA-DRB5, HOXD12, HOXD13, INPP5E, ITPR1, KCNH6, KCNIP3, KCNK13, KCNQ2, KIF19, KTN1, LRPAP1, LRRK2, MACF1, MAN2C1, MANBA, MAPT, MCM9, MECP2, MGAM2, MMP2, MSH2, MYH3, MYH4, NEB, NHEJ1, NIN, NIPBL, NKD2, NLGN2, NOTCH1, NOTCH2, NPC2, NPHS2, NUS1, OBSCN, OFD1, OTOF, PCCA, PCDH15, PCM1, PCSK5, PDE5A, PHRF1, PKHD1L1, PLG, PMM2, POU3F4, PRAMEF14, PREP, PRKDC, PSMB10, PXDN, RASGEF1B, RHEX, RYR2, SBF2, SCARB2, SCNN1A, SCO2, SCUBE3, SDK1, SEPTIN1, SETBP1, SFXN3, SLC12A7, SLC27A5, SLC52A2, SMPD3, SNCAIP, SNTB1, SORBS1, STIL, STIM2, STON1, STON1-GTF2A1L, STX16, SYNJ1, TBX1, TECPR2, TGFB1, TMEM186, TOR3A, TRNT1, TSNAXIP1, TUBA3E, TYMP, UBR1, UNC13B, UNC13D, USO1, USP4, USP49, WRN, ZNF614, ZNF644, ZYX

Column: 41598_2025_99539_MOESM1_ESM.xlsx-Table_S8-Table_S8_Integrated_Analysis_of_GPT-4_and_Exomiser_Results_on_KKUH_Families
Genes (136): ABCA13, ADAMTS12, ADAMTS19, ADSS2, ALDH3A2, ANKRD11, AP1S3, AP4B1, ARHGEF10, ARHGEF4, ATM, BCL11A, BTBD1, C1QTNF8, CACNA1G, CADPS2, CCPG1, CEACAM5, CENPT, COL4A3, COL4A4, CPEB1, CRBN, CUL7, D2HGDH, DIAPH1, DNAI2, DNM3, DSE, DUSP2, E2F4, EIF2B4, ESCO1, EXOC3L1, FAM161B, FANCA, FGFR1, G3BP1, GLIS1, GMPPA, GPR107, H6PD, HDAC4, HERC1, HLA-DRB5, HOXD12, HOXD13, INPP5E, ITPR1, KCNH6, KCNIP3, KCNK13, KIF19, KTN1, LRPAP1, LRRK2, MACF1, MAN2C1, MANBA, MAPT, MCM9, MECP2, MGAM2, MMP2, MSH2, NHEJ1, NIN, NIPBL, NKD2, NLGN2, NOTCH1, NOTCH2, NPC2, NPHS2, NUS1, OBSCN, OFD1, OTOF, PCCA, PCDH15, PCM1, PCSK5, PDE5A, PHRF1, PKHD1L1, PLG, PMM2, POU3F4, PRAMEF14, PREP, PRKDC, PSMB10, PXDN, RASGEF1B, RHEX, RYR2, SCARB2, SCNN1A, SCO2, SCUBE3, SDK1, SEPTIN1, SETBP1, SFXN3, SLC12A7, SLC27A5, SLC52A2, SMPD3, SNCAIP, SNTB1, SORBS1, STIL, STIM2, STON1, STON1-GTF2A1L, STX16, SYNJ1, TBX1, TECPR2, TGFB1, TMEM186, TOR3A, TRNT1, TSNAXIP1, TUBA3E, TYMP, UBR1, UNC13B, UNC13D, USO1, USP4, USP49, WRN, ZNF614, ZNF644, ZYX

Column: 41598_2025_99539_MOESM1_ESM.xlsx-Table_S8-Unnamed_6
Genes (148): AADACL3, AAMDC, ABCA1, ABCA10, ACTL7B, ALDH3A2, ALS2, ANAPC4, ANK1, AP4E1, ARGFX, ARHGEF10, ARHGEF28, ARL6IP5, ARV1, BCKDHA, BNC1, BTBD1, BZW2, CALCB, CASC3, CATSPER2, CCDC40, CDK10, CEACAM5, CENPT, CEP164, CFAP100, CLYBL, CNBD1, CPEB1, CPNE7, CSNK1G3, CTU2, CUL7, DCDC1, DENND5A, DMXL1, DNAH5, DNAI2, DOCK5, DOCK9, DOLK, DR1, DSE, DSPP, DST, ELMO3, ERG28, EXOC3L1, F5, FAHD2A, FBXL6, GGT7, GHRL, GIT1, GNAS, GP1BA, GPR107, HAS1, HLA-B, HLA-DQA1, HLA-DQB1, HOXD12, HPS6, IGSF10, IPMK, ITGA1, ITPR1, KIF19, KRT7, LAMA4, LIAT1, LIMA1, LIN52, LRRK2, MANBA, MAP1A, MBD2, MBTPS1, MUC4, MYH4, MYO6, NAV2, NCOA6, NDE1, NDUFB7, NIN, NIPBL, NLGN2, NLRP13, NPAS2, NUS1, OR2T6, OR4F5, PCCA, PCDH15, PCDH9, PCSK5, PELP1, PEX5, PIEZO1, PIK3C2A, PODXL2, PPARG, PSMB10, PTGDR2, PTPN9, RANBP17, RASGEF1B, RGS11, RTP3, SCAPER, SCARB1, SCARB2, SCNN1A, SCUBE3, SDK1, SFXN3, SLC12A7, SLC23A3, SLC2A7, SLC9C2, SMPD3, SNCAIP, SNRPN, SNTB1, SOS2, SPEG, SYNJ1, TAF4, TBX1, TGFB1, TGIF1, TMEM186, TOR3A, TRNT1, TTN, TWIST2, UBASH3A, UBE3C, USO1, VDR, VTN, WHAMM, ZNF358, ZNF611, ZYX
